Paper: PMC4056366
Gene lists read by software from the paper's tables and supplementary files (Rummagene). Names were converted to human gene symbols, whatever the organism studied; row order is not kept.

Column: gb-2012-13-12-r115-S3.XLS-Sheet1-Gene_symbol
Caption: in GC (Table S7 in Additional file 1 and Table S9 in Additional file **3**)  Additional file 3Table S9. Genes recurrently mutated by non-synonymous SNVs or indels in four or more patients out of 40 GC exomes  Click here for file
Genes (679): KCNH2, CDH12, RSRC1, PROX1, LMAN1, TEKTL1, ATP1B4, OSBPL2, ARHGAP20, TOX, CLIP4, TTC3, PHKG1, CTNNA1, FGB, MEGF10, ATOSB, GABRA1, TEX15, UBQLN2, POGZ, ZNF644, NCAM2, GCFC2, HIVEP3, PAK6, RETSAT, SRP72, ROCK1, ASH1L, BDP1, CYTH4, PIBF1, KANSL1L, PKHD1, SERPINB7, CASR, TBX1, SEMA3E, SPRR2B, UNC5B, TRIP12, SIPA1L1, CAD, RP1L1, MYO9A, ZNF148, PBRM1, CTNNA2, NCDN, STKLD1, CCDC178, BACH2, KLF3, UNC5D, GFRAL, COL7A1, PLA2G3, ADGRE2, MAP2K3, SDHA, SYNJ2, MTR, CUBN, ERICH3, ABCA7, CSMD3, AASS, SAFB2, PPP1R3A, HLA-C, ATAD5, PPARG, UBE3C, SMC4, MCM3, ANKRD11, LZTR1, AUTS2, MED12, ZKSCAN7, KRIT1, DSG2, CCNL1, ZNF770, KAT8, ICA1, NOTCH4, APC, ADAD1, C2CD3, BRPF3, NUP153, ABCC9, CHD3, CFAP300, CARD14, TRIM41, TRPM6, DNAH9, PSD3, OR4P4, NAPSA, OR4C15, DIAPH2, TTK, ENPP2, FANCG, MKI67, DOP1A, FEZF1, ITIH5, ZSWIM2, COIL, ZMYM6, SYCP2, ACVR2B, MYBPH, CUL9, HKDC1, PTPRK, FLNC, ZNF638, ARID1A, NPAP1, OLFM1, HAAO, ATRX, BRCA2, FLG, SEMA7A, SLC26A3, DOCK2, DCLK1, COL4A4, SHROOM3, JMJD1C, IQGAP1, ZBTB1, CHD1, SKIL, PPARGC1A, SIN3A, SERPINH1, MCHR2, COL5A3, MAP1A, PLK1, EIF5B, RNF123, CNTN1, CCDC180, DPAGT1, SIPA1L2, PUS7, ATRNL1, TRIO, TMEM60, CCT6A, TET1, FFAR4, RPL22, PDE10A, ATP8B1, DNAH8, NMBR, SKA3, SMOC2, ROCK2, ADCY7, MAGEC1, UMODL1, STAB1, CYLC1, DNAH7, ADGRG4, ABCA9, KCTD21, ZNF804A, DMXL1, SFMBT2, HTT, EDAR, ZFPM1, FRY, DYSF, FRS2, MAP2, ASPM, LAMA3, ACSBG1, PTPN23, CPZ, GTF3C1, CDH20, CROCC, RNF128, MSH6, ADAMTS15, PREP, SLC8A3, DIDO1, ARMC3, ANK3, ZNF471, TSHZ3, DENND5A, HRG, NLRP6, ITPR2, GREB1, ACACB, DSEL, RMDN2, ADAMTS18, USP34, LAMA2, PHF20L1, ADGRB2, ZNF649, SPANXN2, FASN, PIEZO2, SCAP, POLR1A, ARAP2, EVPL, ELMO1, NOTCH2, PREX1, GNE, MRE11, CLSTN2, ZNF804B, CPLANE1, CCDC191, PHF20, MUC16, KIF21A, SGO2, DNAJB5, MUC2, CADPS, PGAM4, AMPD1, TCTN3, NR1D1, SYT4, WDFY3, TENM1, GRIK2, CPAMD8, FLNB, NAV3, P2RY14, ADAM23, SEMA3D, VPS13A, DOP1B, XRN1, GRIN2A, PSPC1, ARID4A, VWA5A, ASTE1, GZF1, SCN11A, PTH2R, TNC, MYO3A, KLF7, SLCO1B3, COL11A1, ZSWIM3, BLTP3B, COPB2, ROS1, ZNF462, ARFGEF1, MCC, ZNF84, ZNF677, ZFP82, SLITRK2, PDGFRB, HFM1, ITPR3, ADCY6, MASTL, RP1, ERCC6, COG2, MLIP, ZNF106, DLG5, MADCAM1, CFTR, ZBED4, ZMYM4, PRDM2, COL12A1, EDNRB, ZBTB22, NEXMIF, FBN2, USH2A, SLC44A3, DST, MACO1, PCDHB4, KCTD3, LAMA1, TRAPPC12, PTN, SLC39A10, CAPN9, PC, ADAMTS19, CLSTN1, CTR9, NCAPD2, CEP135, EIF2AK4, NUP98, MYH3, MEGF6, OR5D18, SCN5A, BEND2, SLF2, SOS2, TP53, CCDC7, PIGW, RHBDL1, BCORL1, TP53RK, MAGEC3, VCAN, PIWIL4, SECISBP2L, BRWD3, FBXO34, USP48, CDC5L, CNTRL, EYA4, MBD5, RNF213, SLC35A5, JAK3, GIT1, LRP1, CHSY3, FGFR4, ERBB2, GPT2, OR2M3, CNOT6, DNAH5, MARK1, LRIG3, DDX59, ADAMTS12, EIF3A, IGF2R, DNAH3, ELAVL2, NES, SLC4A2, MSH3, HECW1, NELFE, RIT2, ZFP57, KAT5, CLCA4, ZNF676, DDX5, SUN1, ABCB5, LAMA4, PLCL1, AXDND1, SCNN1A, ABCC1, SYNJ1, PCDHA1, BAZ2B, MRPS35, CERK, NPAS4, ERGIC1, OR6C65, KIAA1217, STXBP5, PCDHA13, NR2C2, MACF1, TULP1, FKTN, GNAS, SYTL2, HIVEP1, FMN2, MCHR1, CCT8L2, SPAG5, NOTCH3, PCDH7, NUP210, ROBO2, SBNO1, GCC2, ZC3H13, TRPC4, CTNNB1, RAPGEF2, FAM13B, PGBD3, LRP2, MCM3AP, WDR91, SLC7A3, CCAR2, FYB2, CAND2, ERAP1, ITGA2, LRP1B, PAPPA2, PLCE1, BCAM, NSD1, KLHDC2, HIP1, TMPRSS11F, NID1, DYNC1H1, TMEM132D, SSTR5, RYR1, ZBTB11, ARID1B, HLA-A, ACADS, CAMTA2, ATM, SLC39A12, UBR5, BCAP29, KCNJ12, JCAD, ABCA3, NOVA1, COL6A3, MYH15, SLC24A4, ATP11C, LRRK1, IQSEC3, SLCO6A1, DBR1, MAP3K19, DCHS2, ATP2A3, OR4C16, KIDINS220, COL3A1, SYCP3, CDH4, CTNNA3, TIAM1, DHX36, HERC2, SPTBN2, POLN, SPATA13, MYH11, SPTB, CREBBP, CC2D1A, NALCN, ZFC3H1, PCDH19, CHIA, MOCOS, TSPEAR, SMARCC1, MKX, ZIK1, TPTE, ZDHHC11, TNFSF8, SETD3, MCM7, PTPRF, FAM194C, PLOD2, FSCB, FAM90A1, GTPBP2, METTL3, ABCA8, LRP12, INTS5, TUT7, ZNF454, ARHGAP22, PCDHA6, OTUD7A, SEMA6D, PCDH15, PER2, DLEC1, EVC2, ANTXR1, LRRN1, COL24A1, FKBP9, CCDC146, MAML1, ATP8B2, FRYL, MTREX, HTR1E, GBP2, IGSF1, YJU2B, WDR64, RANBP17, SACS, COL5A1, ACTRT1, CFAP61, CASD1, NEB, TRPS1, BAG3, TTN, HMCN1, TMEM168, SYNE2, ADGRF4, ADNP, USP26, SMAD4, RNF43, SDK1, KCNB2, NLRP2, PIK3CA, APOB, KIRREL1, ERBB4, C1QTNF6, CACNB2, SENP6, CNTNAP1, ILDR1, SENP7, DENND3, AHCYL1, HHAT, BAAT, UNC13B, CDH1, DPYSL5, KAT6B, PLXDC2, SUN2, CLVS2, DNAH2, KCNA4, OR2J2, BTBD1, MIB2, ZNFX1, SPEN, TMPRSS13, INTU, AHCTF1, ZNF506, CFHR3, SPAG9, OTUD6A, WDR6, NTF3, BRCA1, CCKBR, SYCP1, PI4KA, PCDHB11, CCT2, UROC1, ABLIM3, NDST2, FOLH1, SSH2, TBC1D9B, CATSPERT, TNR, ZNF236, OR5D14, MDN1, CDH7, PPP3CA, TDRD6, TJP2, FAT4, BRPF1, AJAP1, VPS26A, NDST4, FOXP4, CCDC28A, CLSTN3, GPIHBP1, ACVR2A, CDH2, FANCM, OR14C36, RAD17, TPP2, KIF20A, LRFN5, RANBP2, DMD, SLC44A5, PDE4B, EPB41L3, CHRM3, AFF2, ABCB6, AXL, AQP7, COL22A1, KIF20B, CAMTA1, SYNE1, SPATA31A1, STAB2, MAN2A1, KANK1, GLI3, ABHD17B, AKAP7, CTTNBP2, NLGN1, LRRK2, ATP8B4, CPEB1, PAPPA, CHRM2, FCGBP, MUC6, ASAP3, STAU2, NR4A2, KALRN, PTEN, AKAP9, XPOT, TUT1, CCDC73, ZBTB17, SPTA1, PCDHGA1, VWA2, NLRP9, ALMS1, CPA3, OPRK1, PTPRT, MAST2, FAM135B, GLDC, ATP13A3, HLA-B

Column: gb-2012-13-12-r115-S1.DOCX-5-Gene_ID
Caption: GC exhibited evidence of microsatellite instability (MSI) and active H. pylori infection (see Table S**1**)  Additional file 1Supplementary Methods, Tables and Figures  Click here for file
Genes (18): CCDC73, DHX36, ACVR2A, PTEN, EVPL, SPTA1, PCDH15, AQP7, PIK3CA, PAPPA, TP53, ARID1A, STAU2, FMN2, CTNNB1, TTK, COPB2, RP1L1

Column: gb-2012-13-12-r115-S1.DOCX-7-Gene
Caption: GC exhibited evidence of microsatellite instability (MSI) and active H. pylori infection (see Table S**1**)  Additional file 1Supplementary Methods, Tables and Figures  Click here for file
Genes (13): FLG2, RPL22, LMAN1, PTEN, DHX36, AQP7, STAU2, MASTL, ACVR2A, EVPL, TDRD6, ARID4A, DDX59

Column: gb-2012-13-12-r115-S1.DOCX-8-Gene_symbol
Caption: GC exhibited evidence of microsatellite instability (MSI) and active H. pylori infection (see Table S**1**)  Additional file 1Supplementary Methods, Tables and Figures  Click here for file
Genes (11): PTEN, LRP1B, TTK, DMD, ACVR2A, PCDH15, SYNE2, ARID1A, PAPPA, DNAH7, FAT4
